Paper: PMC10999934
Gene lists read by software from the paper's tables and supplementary files (Rummagene). Names were converted to human gene symbols, whatever the organism studied; row order is not kept.

Column: mmc1.pdf-0-gene
Genes (31): ATF3 ATP5ME CLU DAPL1 EIF5 EPCAM GADD45A IFI6 KRT18 LONRF2 LUC7L3 NICOL1 NME2 NPC2 NUPR1 PCP4 PTGDS RPL12 RPL35 RPL37A RPL7A RPLP1 RPS15A RPS17 RPS3A S100A1 SIRAL2 TMED4 VMP1 WFDC2 ZRANB2

Column: mmc1.pdf-1-gene
Genes (37): CCL3 CCL3L1 CCL4 CCL4L2 CCN2 CD74 CENPF CKS1B COL9A2 CXCL8 ECRG4 FGF17 H4C3 HLA-DPA1 HLA-DRA HLA-DRB1 HMGB2 HNRNPU ID1 INTS3 INTS6 KRT17 NFIA PAX2 PCSK1N POU3F3 PRC1 PTTG1 RHOB SIVA1 SLPI SPP1 TIA1 TPX2 TUBA1B UBE2C VEGFA

Column: mmc1.pdf-2-gene
Genes (41): ACTA2 B2M C11orf96 C19orf33 CCL5 CD24 CD3D CDKN2A CLU COL1A1 COL1A2 COL4A1 COXFA4L2 CXCR4 ECRG4 ELF3 FGF17 FOLR1 HLA-B HSPA2 IGFBP2 IGFBP7 IL32 IL7R LTB MGP NKG7 PGM2L1 PTN PTPRC RGS5 RPL13A RPS11 S100A1 S100A6 SLC2A1 SLPI SNRPD2 SPARC TAGLN TCIM

Column: mmc1.pdf-3-gene
Genes (42): A2M AIF1 ANGPT2 AREG BCL2A1 C7 CCL5 CD69 CD7 COL1A1 COL1A2 COL3A1 COL6A1 COL6A2 COLEC11 CTSS CTSW DCN DNAJB1 EREG ESM1 FCGR3A GNG11 GNLY GZMB IFIT2 IGFBP3 IL1B INSR LGALS1 LST1 LYZ MGP NKG7 S100A9 SOD2 SPARC SPARCL1 TM4SF1 VWF XCL1 XCL2

Column: mmc1.pdf-4-gene
Genes (29): ACP5 C1QA C1QB CAPS CCL3 CCNO CD14 CD68 CFAP126 CFAP276 CFAP90 CIMAP3 CIMIP1 CST3 CSTB CTSK G0S2 HLA-DRB1 IFI30 JCHAIN MMP9 MZB1 PSENEN RGS10 SCGB2A1 SPMIP6 SPP1 SSR4 TYROBP

Column: mmc1.pdf-6-gene
Genes (39): BATF BIRC3 CCL3L1 CCR7 CD2 CD52 CD69 CD9 GZMK HES1 HLA-DQA1 HLA-DRA IL7R ITM2A KLF2 KRT17 KRT18 LCN2 LTB MDK MMP7 NCOR2 RAB13 RARRES1 RPL23A RPL31 RPL35A RPS26 RPS29 S100A1 SARAF SPINT2 TPPP3 TUBB UQCRB UQCRH WFDC2 ZFP36 ZFP36L2

Column: mmc1.pdf-7-gene
Genes (42): ACTA2 APOC1 ATP5MK C19orf33 CALD1 CCL5 CD2 CD3D COL1A1 COL1A2 COL3A1 COX6B1 CRABP2 CTHRC1 FABP5 FN1 GZMA GZMH GZMK HSP90AB1 HSPA1A HSPB1 IGFBP2 IL32 KRT18 KRT8 LUM LYZ MMP11 MT1F MT1G MT1H MT1X MT2A NCOR2 NDUFA13 PPP1R14A S100A8 S100A9 SMIM22 SPARC TYROBP

Column: mmc1.pdf-8-gene
Genes (30): ATF3 C6orf132 CCL4 CCL5 CLU CST7 CTSW ELF3 GNLY GZMA GZMB GZMH HCST HES1 ID4 IGFBP5 KLRB1 KLRD1 KRT17 LCN2 LY6K MMP7 NKG7 PRF1 PTGDS TPPP3 TUBB UQCRH WFDC2 YWHAE

Column: mmc1.pdf-9-gene
Genes (31): ACKR1 APOC1 C1QA C1QB C3 CCDC80 CCL3 CLDN5 COL1A1 COL1A2 COL3A1 CTSB CXCL9 DCN FABP4 GNG11 IGFBP7 JCHAIN LYZ MGP MZB1 PLA2G2A RAMP2 RBP7 RNASE1 SFRP2 SPARCL1 SSR4 TIMP1 TYROBP VWF

Column: mmc1.pdf-10-gene
Genes (40): ACTA2 ADIRF AIF1 ALOX5AP AP1S2 APOC1 APOE BGN C1QA C1QB C1QC C6orf132 CCL3 CCL3L1 CD37 CD79A CDC5L COL4A1 COXFA4L2 CPE FTL H2AZ1 HLA-DQA2 HMGN2 IGFBP7 MS4A1 PCLAF RGS5 RPL34 RPL39 RPS29 SELENOP SPARCL1 SPP1 THY1 TNFRSF13C TREM2 TUBA1B TYROBP VPREB3

Column: mmc1.pdf-11-gene
Genes (38): CCND1 CD37 CD79A CD79B CD83 CORO1A CRABP2 CRYAB CXCL13 DBI EPCAM H4C3 HLA-DQB1 HMGB2 HMGN2 HSD17B10 HSP90AB1 ID1 JCHAIN KRT18 KRT8 MS4A1 MZB1 NDUFB11 NUPR1 PCLAF RRM2 S100A13 S100A2 SLIRP SST STMN1 TOP2A TUBA1B TXNIP VPREB3 WFDC2 YWHAE

Column: mmc1.pdf-12-gene
Genes (29): AREG BANK1 CD37 CD52 CD79A CD79B COL1A1 COL1A2 CTHRC1 FN1 GPR183 GZMB IRF4 IRF7 JCHAIN LILRA4 LUM MEF2C MMP11 MMP7 MS4A1 PLAC8 PLCG2 TACSTD2 TAGLN TCL1A TSPAN13 VPREB3 WFDC2
